Paper: PMC11447899
Gene lists read by software from the paper's tables and supplementary files (Rummagene). Names were converted to human gene symbols, whatever the organism studied; row order is not kept.

Column: CAS-115-3288-s002.docx-0-ID_Ensembl
Genes (79): ABL2, AK1, AK9, AMHR2, AURKB, BUB1, CCT2, CDC7, CIT, CKM, CMPK1, CSNK2A2, DAPK1, DCK, EIF2AK1, EPHA1, EPHA3, ERN1, FCSK, FER, FLT1, FLT3, GNE, HIPK3, IKBKB, ITK, ITPKA, KIT, LRGUK, MAP2K1, MAP3K13, MAP3K21, MAP4K1, MAP4K2, MAPK12, MAPKAPK5, MUSK, MYLK2, NEK9, NIM1K, NME7, OXSR1, PALS2, PDGFRA, PDIK1L, PDK4, PFKFB1, PFKP, PGK2, PI4K2B, PIK3R4, PKDCC, PKN3, PLK4, PMVK, PRKAB2, PRPS2, PSKH1, RAD18, RPS6KA2, RPS6KA6, RPS6KB2, RSKR, SHPK, STK11, STK17A, STK25, STK32C, STK35, STK4, STYK1, TEC, TJP3, TP53RK, TRIB1, TRIB3, TRPM7, VRK3, WEE1

Column: CAS-115-3288-s002.docx-0-Gene_name
Genes (74): ABL2, AK1, AK9, AMHR2, AURKB, BUB1, CCT2, CDC7, CIT, CKM, CMPK1, CSNK2A2, DAPK1, DCK, EIF2AK1, EPHA1, EPHA3, ERN1, FCSK, FER, FLT1, FLT3, GNE, HIPK3, IKBKB, ITK, ITPKA, KIT, LRGUK, MAP2K1, MAP3K13, MAP3K19, MAP4K1, MAP4K2, MAPK12, MAPKAPK5, MUSK, MYLK2, NEK9, NME7, OXSR1, PDGFRA, PDIK1L, PDK4, PFKFB1, PFKP, PGK2, PI4K2B, PI4KA, PIK3R4, PKN3, PLK4, PMVK, PRKAB2, PSKH1, RAD18, RPS6KA6, RPS6KB2, SHPK, STK11, STK17A, STK25, STK32C, STK35, STK4, STYK1, TEC, TJP3, TP53RK, TRIB1, TRIB3, TRPM7, VRK3, WEE1

Column: CAS-115-3288-s002.docx-1-ENSG00000100422
Genes (90): ACVR1, ACVR1B, ACVR2A, AK7, ALDH18A1, ANKK1, ARAF, ATR, CAMK1, CDK12, CDK17, CDK6, CDK8, CDKL2, CLK4, CNKSR3, DAPK2, DCLK3, DGKD, DGKE, DLG3, DYRK4, EEF2K, EIF2AK3, EPHA4, ERBB3, FN3K, FRK, GSK3A, HCK, HERC2, HUNK, IGF1R, IP6K1, ITPKB, MAP3K10, MAP3K14, MAPKAPK2, MAST3, MELK, MERTK, NME5, NME6, OXSM, PAK2, PANK3, PCK2, PDK2, PDZD2, PFKFB4, PHKA2, PHKG1, PIK3C2A, PIK3C2B, PIK3C2G, PIK3CA, PIK3CB, PIN1, PIP4K2A, PLK2, PRKAA2, PRKAB1, PRKAR2B, PRKCG, PRKCZ, PRKD3, PSKH2, RAB32, RAB38, RIOK1, RIOK3, RIPK2, RNASEL, ROCK1, ROCK2, ROS1, RPS6KA1, RPS6KA3, SGK1, SRPK3, STC1, STK17B, STK32A, TAOK1, TBK1, TNNI3K, TRIM24, TTK, ULK1, ULK3

Column: CAS-115-3288-s002.docx-1-CERK
Genes (86): ACVR1, ACVR1B, ACVR2A, AK7, ANKK1, ARAF, ATR, CAMK1, CDK12, CDK17, CDK6, CDK8, CDKL2, CLK4, DAPK2, DCLK3, DGKD, DGKE, DLG3, DYRK4, EEF2K, EIF2AK3, EPHA4, ERBB3, FN3K, FRK, GSK3A, HCK, HERC2, HUNK, IGF1R, ITPKB, MAGI1, MAP3K10, MAP3K14, MAPKAPK2, MAST3, MELK, MERTK, NME5, NME6, PAK2, PANK3, PDK2, PDZD2, PFKFB4, PHKA2, PHKG1, PIK3C2A, PIK3C2B, PIK3C2G, PIK3CA, PIK3CB, PIN1, PIP4K2A, PLK2, PRKAA2, PRKAB1, PRKAR2B, PRKCG, PRKCZ, PRKD3, PSKH2, RAB32, RAB38, RIOK1, RIOK3, RIPK2, RNASEL, ROCK1, ROCK2, ROS1, RPS6KA1, RPS6KA3, SGK1, SRPK3, STC1, STK17B, STK32A, TAOK1, TBK1, TNNI3K, TRIM24, TTK, ULK1, ULK3

Column: CAS-115-3288-s002.docx-2-ENSG00000078142
Genes (90): ACVR2B, ACVRL1, BUB1B, CAMK2B, CAMKK1, CDK19, CDK2, CDK20, CDK5R1, CDK9, CDKL3, CDKL5, CHEK1, COASY, CSF1R, DDR2, DGKB, DGKI, DLG5, DYRK1A, DYRK3, EIF2AK4, EPHB2, ETNK1, EVI5L, FES, FGR, FYN, GRK2, HK3, IRAK2, IRAK3, KALRN, LATS2, LRRK1, MAK, MAP3K1, MAP3K20, MAP3K8, MAPK1, MAPK3, MPP1, MVK, MYLK3, NEK7, NLK, NRBP1, NUAK2, PAK5, PALS1, PAN3, PASK, PBK, PCK1, PDGFRB, PDK3, PEAK1, PFKL, PIM2, PINK1, PKD2L2, PLK1, PNCK, POLR2K, PRKAG1, PRKAR1B, PRKCA, PRKCH, PRKD1, PRKD2, RAF1, RALB, RBKS, RIPK3, ROR1, RPS6KA5, RPS6KC1, SIK2, SNRK, SRPK1, STK32B, STK39, TESK2, TGFBR1, TNK2, TPK1, TTBK2, TWF1, TXK, XYLB

Column: CAS-115-3288-s002.docx-2-PIK3C3
Genes (79): ACVR2B, BUB1B, CAMK2B, CAMKK1, CDK19, CDK2, CDK5R1, CDK9, CDKL3, CHEK1, CSF1R, DGKB, DGKI, DLG5, DYRK1A, DYRK3, EIF2AK4, EPHB2, EVI5L, FES, FYN, GRK2, HK3, IRAK2, IRAK3, KALRN, LATS2, LRRK1, MAK, MAP3K1, MAP3K20, MAP3K8, MAPK1, MPP1, MVK, MYLK3, NEK7, NLK, NME4, NRBP1, NUAK2, PAK5, PALS1, PAN3, PASK, PBK, PCK1, PDGFRB, PDK3, PIM2, PINK1, PKD2L2, PLK1, PNCK, POLR2K, PRKAG1, PRKAR1B, PRKCA, PRKCH, PRKD1, RAF1, RALB, RBKS, RIPK3, ROR1, RPS6KA5, RPS6KC1, SIK2, SNRK, SRPK1, STK32B, STK39, TESK2, TGFBR1, TPK1, TTBK2, TWF1, TXK, XYLB

Column: CAS-115-3288-s002.docx-3-ENSG00000148660
Genes (91): ABCC1, ADCK1, AK3, AK5, AKT2, AKT3, BAIAP2, BMP2K, BMX, BRD4, CALM1, CAMK1D, CAMK1G, CAMK2A, CAMKV, CASK, CDK13, CDK16, CDK18, CDK4, CERT1, CHKA, CRKL, CSNK1G1, DCLK1, DGKG, DGKH, DLG4, DYRK1B, EGFR, EPHA2, ERBB2, ERN2, GRK4, GSK3B, HKDC1, IP6K2, IP6K3, ITPK1, LCK, LIMK1, MAGI2, MAP3K12, MAP3K19, MAP3K5, MAP4K3, MAPK8, MAPKAPK3, MARK1, MAST4, MASTL, MINK1, MLKL, MST1R, MYO3B, NDUFA10, NEK11, NEK6, NRBP2, PAK4, PDPK1, PHKB, PIKFYVE, PIP5K1B, PKLR, PRKAA1, PRKACB, PRKAR1A, PRKAR2A, PRKCB, PRKCD, PTK2, PTK2B, RPS6KA4, SGK2, SPHK1, SPHK2, STK40, TANK, TESK1, TEX14, TJP1, TJP2, TRIM28, TRPM6, TSSK4, UCKL1, ULK2, VRK2, WNK3, WNK4

Column: CAS-115-3288-s002.docx-3-CAMK2G
Genes (90): ABCC1, ADCK1, AK3, AK5, AKT2, AKT3, BAIAP2, BMP2K, BMX, BRD4, CALM1, CAMK1D, CAMK1G, CAMK2A, CAMKV, CASK, CDK13, CDK16, CDK18, CDK4, CERT1, CHKA, CRKL, CSNK1G1, DCLK1, DGKG, DGKH, DLG4, DYRK1B, EGFR, EPHA2, ERBB2, ERN2, GRK4, GSK3B, HKDC1, IP6K2, IP6K3, ITPK1, LCK, LIMK1, MAGI2, MAP3K12, MAP3K19, MAP3K5, MAP4K3, MAPK8, MAPKAPK3, MARK1, MAST4, MASTL, MINK1, MLKL, MST1R, MYO3B, NDUFA10, NEK11, NEK6, NRBP2, PDPK1, PHKB, PIKFYVE, PIP5K1B, PKLR, PRKAA1, PRKACB, PRKAR1A, PRKAR2A, PRKCB, PRKCD, PTK2, PTK2B, RPS6KA4, SGK2, SPHK1, SPHK2, STK40, TANK, TESK1, TEX14, TJP1, TJP2, TRIM28, TRPM6, TSSK4, UCKL1, ULK2, VRK2, WNK3, WNK4

Column: CAS-115-3288-s002.docx-4-ENSG00000198682
Genes (88): AAK1, ADGRA3, ADK, AKT1, ALPK1, ATM, AXL, BCKDK, BCR, CAMKK2, CDK1, CDK10, CDK14, CILK1, CLK1, CSNK1A1, CSNK1G2, DCLK2, DGKA, DGKQ, DGUOK, DMPK, EPHB4, FGFR3, FGFR4, FGGY, HK1, INSR, IRAK1, JAK1, JAK3, LRRK2, MAP2K3, MAP2K5, MAP3K15, MAP3K2, MAP3K4, MAP3K7, MAPK11, MAPK14, MAPK9, MARK3, MATK, MET, MKNK2, MPP3, MPP4, NADK, NEK10, NEK3, NEK5, NPR2, NTRK1, NTRK3, NUAK1, OBSCN, PAK3, PDK1, PDXK, PFKFB2, PFKM, PHKG2, PI4KB, PIK3CG, PIP4K2C, PKN2, POLK, PRKAG2, PRKCQ, PXK, RAPGEF4, RIPK4, SCYL1, SCYL3, SRPK2, STK26, STK3, SYK, TAOK2, TBCK, TEK, TKFC, TNIK, TNK1, TRIO, WNK1, WNK2, ZAP70

Column: CAS-115-3288-s002.docx-4-PAPSS2
Genes (81): AAK1, ADGRA3, ADK, ATM, AXL, BCKDK, BCR, CAMKK2, CDK10, CDK14, CILK1, CLK1, CSNK1A1, CSNK1G2, DCLK2, DGKA, DGKQ, DGUOK, DMPK, EPHB4, FGFR3, FGFR4, FGGY, HK1, JAK1, JAK3, LRRK2, LYN, MAP2K3, MAP2K5, MAP3K15, MAP3K2, MAP3K4, MAP3K7, MAPK11, MAPK14, MAPK9, MARK3, MATK, MET, MKNK2, MPP3, MPP4, NADK, NEK10, NEK3, NEK5, NPR2, NTRK3, NUAK1, OBSCN, PAK3, PDK1, PDXK, PFKM, PHKG2, PI4KB, PIK3CG, PIP4K2B, PIP4K2C, PKN2, POLK, PRKAG2, PRKCQ, PXK, RAPGEF4, RIPK4, SCYL1, SCYL3, SRPK2, STK3, SYK, TAOK2, TEK, TKFC, TNIK, TNK1, TRIO, WNK1, WNK2, ZAP70

Column: CAS-115-3288-s002.docx-5-ENSG00000164896
Genes (89): AGK, AK2, AK4, AK6, AKAP13, ALPK2, ALPK3, BMPR1A, BMPR2, BRAF, BRDT, BRSK1, BTK, CALM2, CAMK4, CDC14B, CDC42BPB, CDC42BPG, CDK11A, CDK7, CDKL4, CHKB, CKS2, COQ8B, DAPK3, DTYMK, DYRK2, EIF2AK2, EPHB1, EPHB3, EPHB6, FGFR1, FGFR2, GK2, GRK6, HIPK1, JAK2, MAP2K4, MAP3K3, MAP3K6, MAP4K5, MAPK6, MAPK7, MARK2, MKNK1, MOK, MPP2, MTOR, MYO3A, NAGK, NEK2, NME1-NME2, NME3, PGK1, PHKA1, PIK3CD, PIK3R3, PIP5K1A, PKN1, POMK, PRKACA, PRKAG3, PRKCE, PRKCI, PRKX, PRP4K, PRPS1, PTK6, RAPGEF3, RFK, RPS6KB1, SCYL2, SGK3, SIK3, SKP1, SLK, STK24, STK31, STK33, STK38, STRADB, TAF1, TLK1, TLK2, TRIB2, TSSK6, ULK4, VRK1, WEE2

Column: CAS-115-3288-s002.docx-5-FASTK
Genes (76): AGK, AK2, AKAP13, ALPK2, ALPK3, BMPR1A, BMPR2, BRAF, BRDT, BRSK1, BTK, CALM2, CAMK4, CDC14B, CDC42BPB, CDC42BPG, CDK11A, CDK7, CDKL4, CHKB, CKS2, DAPK3, DTYMK, DYRK2, EPHB1, EPHB3, EPHB6, FGFR1, FGFR2, GK2, HIPK1, JAK2, MAP2K4, MAP3K3, MAP3K6, MAP4K5, MAPK6, MAPK7, MKNK1, MPP2, MTOR, MYO3A, NAGK, NEK2, NME1-NME2, NME3, PGK1, PHKA1, PIK3CD, PIP5K1A, PKN1, PRKACA, PRKAG3, PRKCE, PRKCI, PRKX, PRP4K, PRPS1, PTK6, RFK, RPS6KB1, SCYL2, SKP1, SLK, STK24, STK33, STK38, STRADB, TAF1, TLK1, TLK2, TRIB2, TSSK6, ULK4, VRK1, WEE2

Column: CAS-115-3288-s002.docx-6-ENSG00000151292
Genes (87): ABL1, ACVR1C, ADCK2, ADCK5, BLK, BRD3, CALM3, CDC42BPA, CDK15, CDK5, CERKL, CHEK2, CKB, CLK2, CLK3, COQ8A, CSK, CSNK1A1L, CSNK2A1, DLG1, EPHA5, FLT4, GAK, GALK1, GALK2, GCK, GRK3, GRK5, GUK1, HIPK2, HIPK4, HSPB8, ILK, IPMK, IRAK4, ITPKC, KDR, KSR1, KSR2, LIMK2, LMTK1, LMTK3, MAGI1, MAP2K7, MAP3K9, MAPK10, MAPK13, MAPK15, MAST2, MOS, MYLK, NEK4, NEK8, NME8, NPR1, NTPCR, OBSCN, PAK1, PANK1, PKD2L1, PKM, PKMYT1, PLK3, PLK5, POLR3K, PRKG1, PRKG2, RIOK2, RIPK1, ROR2, RPS6KL1, RYK, SBK1, SIK1, STK10, STK16, STK36, TAF1L, TAOK3, TIE1, TK1, TK2, TRIM33, TSSK3, UCK2, UHMK1, WNK2

Column: CAS-115-3288-s002.docx-6-N_CSNK1G3
Genes (72): ABL1, ADCK2, ADCK5, BLK, BRD3, CALM3, CDC42BPA, CDK15, CDK3, CDK5, CKB, CLK2, COQ8A, CSK, CSNK1A1L, CSNK2A1, EPHA5, FLT4, GAK, GALK1, GCK, GRK3, GRK5, GUK1, HIPK4, HSPB8, IKBKE, IPMK, ITPKC, KDR, KSR1, KSR2, LMTK1, LMTK3, MAP2K7, MAP3K9, MAPK10, MAPK13, MAPK15, MAST2, MOS, MYLK, NEK4, NEK8, NME8, NPR1, NTPCR, PANK1, PKD2L1, PKM, PKMYT1, PLK3, PLK5, POLR3K, PRKG2, RIPK1, ROR2, RPS6KL1, SBK1, SIK1, STK10, STK36, TAF1L, TAOK3, TIE1, TK1, TK2, TRIM33, TSSK3, UCK2, UHMK1, WNK2

Column: CAS-115-3288-s002.docx-8-Unnamed_0
Genes (31): AAK1, ACVR1B, ACVR2A, CAMK2B, CDK6, CLK3, DGKE, EPHB3, FASTK, FGFR2, HSPB8, HUNK, IP6K1, LTK, MAP2K4, NEK11, NME4, PDK2, PDZD2, PIKFYVE, PKN2, PRKCA, PSKH1, RIPK3, RPS6KA1, SGK2, SHPK, STK17A, STK31, STK32B, TTBK2

Column: CAS-115-3288-s002.docx-9-RT-qPCR_RT-PCR_primers
Genes (7): CCNB1, GAPDH, JUN, KRAS, LTK, PSKH1, STK31
